Paper: PMC6771301
Source: Rummagene, which extracts columns of genes from supplementary tables. Genes are given as human symbols even where the study used another organism, and not in the table's order.

Column: Table_2.xlsx-Table_S3-Unnamed_3
Caption: we retrieved the expression of the ALZCAN gene set across 53 human tissues ( **Supplementary Table S2**)  The gene expression levels of 138 ALZCAN genes across 53 human tissues (GTEx database). Gene expression data are reported as raw data of Reads Per Kilobase per Million mapped reads (RPKM)  Click here for additional data file
Genes (134): ABCB1, ABCC4, ABCG2, ADAM10, ADAM12, ADAM17, AGER, AKAP10, AKR7A2, ALDH2, APEX1, APOB, APOC1, APOE, APP, ASCC1, ATF2, ATP2A2, BACE2, BAG3, BIN1, BRCA1, BSG, CAPN1, CAPN9, CASR, CCAR2, CCR5, CDKN2A, CDKN2B, CIB1, CRYAB, CTNNB1, CTSE, DHCR24, DLL1, DNMT3A, DNMT3B, EGF, EGFR, EIF2AK4, ESR1, ESR2, FEZ1, FOLH1, GPRASP3, GRM1, GSAP, GSK3A, GSK3B, GSKIP, HDAC6, HFE, HIGD1A, HMGB1, HSP90AA1, HSPA9, HTRA1, IDE, IFI6, IGF1R, IL1A, IL1B, IL6, ING1, INS, INSR, KL, KLK1, KLK6, KLK8, KRAS, LMNA, LRP1, LRP1B, MAPT, MC1R, MMP2, MMP3, MPO, MTOR, NBR1, NNAT, NOTCH1, NRDC, OGG1, PALM2AKAP2, PARK7, PAWR, PEBP1, PIK3CG, PIN1, PON1, PPARA, PPARG, PPARGC1A, PPP3R1, PRKAA1, PRKACA, PRKN, PRNP, PSEN1, PSEN2, PTGS2, PTPRS, RCAN1, RPSA, S100A8, S100A9, SH3PXD2A, SIGMAR1, SIRT1, SIRT3, SNCA, SNCG, SOD1, SOS1, SQSTM1, STUB1, TARBP2, TKTL1, TLR4, TM2D1, TNF, TP53, TRDMT1, TSPAN12, UCHL1, UCP2, UCP3, WNT1, WT1, XRCC1, ZMPSTE24

Column: Table_2.xlsx-Table_S3-Unnamed_6
Genes (133): ABCB1, ABCC4, ABCG2, ADAM10, ADAM12, ADAM17, AGER, AKAP10, AKR7A2, ALDH2, APEX1, APOB, APOC1, APOE, APP, ASCC1, ATF2, ATP2A2, BACE2, BAG3, BIN1, BRCA1, BSG, CAPN1, CAPN9, CASR, CCAR2, CCR5, CDKN2A, CDKN2B, CIB1, CRYAB, CTNNB1, CTSE, DHCR24, DLL1, DNMT3A, DNMT3B, EGF, EGFR, EIF2AK4, ESR1, ESR2, FEZ1, FOLH1, GPRASP3, GRM1, GSAP, GSK3A, GSK3B, GSKIP, HDAC6, HFE, HIGD1A, HMGB1, HSP90AA1, HSPA9, HTRA1, IDE, IFI6, IGF1R, IL1A, IL1B, IL6, ING1, INS, INSR, KL, KLK1, KLK6, KLK8, KRAS, LMNA, LRP1, LRP1B, MAPT, MC1R, MMP2, MMP3, MPO, MTOR, NBR1, NNAT, NOTCH1, NRDC, OGG1, PARK7, PAWR, PEBP1, PIK3CG, PIN1, PON1, PPARA, PPARG, PPARGC1A, PPP3R1, PRKAA1, PRKACA, PRKN, PRNP, PSEN1, PSEN2, PTGS2, PTPRS, RCAN1, RPSA, S100A8, S100A9, SH3PXD2A, SIGMAR1, SIRT1, SIRT3, SNCA, SNCG, SOD1, SOS1, SQSTM1, STUB1, TARBP2, TKTL1, TLR4, TM2D1, TNF, TP53, TRDMT1, TSPAN12, UCHL1, UCP2, UCP3, WNT1, WT1, XRCC1, ZMPSTE24

Column: Table_1.xlsx-suppl_Table_1-Ensembl_ID; Table_3.xlsx-Table_S2-Ensembl
Caption: and Alzgset as well as cancer databases (CGC and HPA) ( Figure 2 , **Supplementary Table S1**)  Description of ALZCAN gene set. The table includes the following columns: Ensembl ID, Entrez Gene ID, Gene Symbol, description, BEEGLE Gene Rank, ALZGSET flag, AlzDEGs (total studies), AD DEGs (Up), AD DEGs (Dn), CGC flag, HPA prognostic flag, TWAS flag, longevity flag  Click here for additional data file
Genes (137): ABCB1, ABCC4, ABCG2, ADAM10, ADAM12, ADAM17, ADRA2B, AGER, AKAP10, AKR7A2, ALDH2, APEX1, APOB, APOC1, APOE, APP, ASCC1, ATF2, ATP2A2, BACE2, BAG3, BECN1, BIN1, BRCA1, BSG, CAPN1, CAPN9, CASR, CCAR2, CCR5, CDKN2A, CDKN2B, CIB1, CRYAB, CTNNB1, CTSE, DHCR24, DLL1, DNMT3A, DNMT3B, EGF, EGFR, EIF2AK4, ESR1, ESR2, FEZ1, FOLH1, GPRASP3, GRM1, GSAP, GSK3A, GSK3B, GSKIP, HDAC6, HFE, HIGD1A, HMGB1, HSP90AA1, HSPA9, HSPB2, HTRA1, IDE, IFI6, IGF1R, IL1A, IL1B, IL6, ING1, INS, INSR, KL, KLK1, KLK6, KLK8, KRAS, LMNA, LRP1, LRP1B, MAPT, MC1R, MMP2, MMP3, MPO, MTOR, NBR1, NME1-NME2, NNAT, NOTCH1, NRDC, OGG1, PARK7, PAWR, PEBP1, PIK3CG, PIN1, PON1, PPARA, PPARG, PPARGC1A, PPP3R1, PRKAA1, PRKACA, PRKN, PRNP, PSEN1, PSEN2, PTGS2, PTPRS, RCAN1, RPSA, S100A8, S100A9, SH3PXD2A, SIGMAR1, SIRT1, SIRT3, SNCA, SNCG, SOD1, SOS1, SQSTM1, STUB1, TARBP2, TKTL1, TLR4, TM2D1, TNF, TP53, TRDMT1, TSPAN12, UCHL1, UCP2, UCP3, WNT1, WT1, XRCC1, ZMPSTE24

Column: Table_1.xlsx-suppl_Table_1-Gene_Symbol; Table_3.xlsx-Table_S2-Gene
Genes (138): ABCB1, ABCC4, ABCG2, ADAM10, ADAM12, ADAM17, ADRA2B, AGER, AKAP10, AKR7A2, ALDH2, APEX1, APOB, APOC1, APOE, APP, ASCC1, ATF2, ATP2A2, BACE2, BAG3, BECN1, BIN1, BRCA1, BSG, CAPN1, CAPN9, CASR, CCAR2, CCR5, CDKN2A, CDKN2B, CIB1, CRYAB, CTNNB1, CTSE, DHCR24, DLL1, DNMT3A, DNMT3B, EGF, EGFR, EIF2AK4, ESR1, ESR2, FEZ1, FOLH1, GPRASP3, GRM1, GSAP, GSK3A, GSK3B, GSKIP, HDAC6, HFE, HIGD1A, HMGB1, HSP90AA1, HSPA9, HSPB2, HTRA1, IDE, IFI6, IGF1R, IL1A, IL1B, IL6, ING1, INS, INSR, KL, KLK1, KLK6, KLK8, KRAS, LMNA, LRP1, LRP1B, MAPT, MC1R, MMP2, MMP3, MPO, MTOR, NBR1, NME1-NME2, NNAT, NOTCH1, NRDC, OGG1, PALM2AKAP2, PARK7, PAWR, PEBP1, PIK3CG, PIN1, PON1, PPARA, PPARG, PPARGC1A, PPP3R1, PRKAA1, PRKACA, PRKN, PRNP, PSEN1, PSEN2, PTGS2, PTPRS, RCAN1, RPSA, S100A8, S100A9, SH3PXD2A, SIGMAR1, SIRT1, SIRT3, SNCA, SNCG, SOD1, SOS1, SQSTM1, STUB1, TARBP2, TKTL1, TLR4, TM2D1, TNF, TP53, TRDMT1, TSPAN12, UCHL1, UCP2, UCP3, WNT1, WT1, XRCC1, ZMPSTE24
